Paper: PMC9404532 (part 6 of 7)
Gene lists read by software from the paper's tables and supplementary files (Rummagene). Names were converted to human gene symbols, whatever the organism studied; row order is not kept.

Column: NIHMS1788564-supplement-Supplementary_Tables_1-8.xlsx-Supp_Table_7-8-Gene_Symbol
Genes (851): AARS2 AATF ABCC3 ACO2 ACSL4 ACTL6A ACTR3C ACTR5 ADNP2 AFF4 AHDC1 AK2 AKAP17A AKAP8 AKAP8L ALDH3A2 ALKBH5 ANAPC1 ANAPC4 ANGEL2 ANKRD11 ANLN ANP32E AP3M2 AQR ARHGAP11A ARID1A ARID1B ARID2 ARID3A ARID4A ARID4B ARID5A ARNT ASF1A ASXL2 ATAD2 ATAD2B ATAD5 ATF1 ATF7IP ATM ATN1 ATP13A1 ATP5PB ATP5PD ATRIP ATXN7L1 BAG1 BAHCC1 BAP1 BARD1 BAZ1A BAZ2B BBX BCCIP BCL11A BCL7C BCL9L BCORL1 BEND3 BLM BMS1 BOP1 BRAP BRCA1 BRCA2 BRD1 BRD2 BRD3 BRD7 BRD9 BRIP1 BTK BUD13 BUD31 C12orf43 C18orf21 C19orf47 C1orf35 C8orf82 C9orf78 CAAP1 CABIN1 CACTIN CALN1 CASD1 CASP8AP2 CASZ1 CBFA2T3 CBFB CBX2 CBX4 CBX5 CBX8 CCAR1 CCDC137 CCDC174 CCDC71 CCDC86 CCNK CCNT1 CCNT2 CD2BP2 CDC23 CDC27 CDC40 CDCA2 CDCA5 CDCA8 CDK11A CDK11B CDK2AP1 CDK7 CDK8 CDKN2AIP CDYL CEBPA CEBPG CEBPZ CENPE CENPF CENPT CENPV CEPT1 CERS6 CGNL1 CHAF1A CHAF1B CHD1 CHD2 CHD3 CHD4 CHD6 CHD9 CHRAC1 CHTOP CIAPIN1 CIMIP2C CIZ1 CLK3 CMSS1 COIL COPZ1 CORO1A CPNE8 CPSF4 CREB1 CREBBP CRNKL1 CSNK2B CSTF3 CTBP2 CTCF CTDSPL2 CTNNBL1 CTR9 CUX1 CWC22 CWC25 CWC27 CWF19L1 CWF19L2 DAXX DBR1 DCAF13 DDX20 DDX23 DDX24 DDX27 DDX31 DDX49 DDX51 DDX52 DDX55 DDX56 DEAF1 DENND3 DGCR8 DGKZ DHX16 DHX37 DHX38 DHX8 DIS3 DMAP1 DNAH10 DNAJB1 DNAJC13 DNAJC17 DNAJC9 DNTTIP1 DNTTIP2 DOCK2 DOCK8 DOT1L DPF2 DR1 DROSHA DVL1 E2F6 EBF3 EBNA1BP2 EFHB EHMT1 EHMT2 ELF2 ELF4 ELL EMC1 EME1 EMG1 EP300 EP400 EPC1 EPC2 ERCC3 ERCC5 ERCC6 ERCC6L ESCO2 ESRRA ESYT2 ETV6 EZH2 FAM32A FANCI FARSB FASTKD5 FBRS FDXR FLI1 FNBP4 FOSL2 FOXJ3 FOXK1 FOXK2 FOXP1 FOXP4 FRG1 FSAF1 FXR1 GABPA GAK GFI1 GLYR1 GNL3L GON4L GPATCH4 GPATCH8 GPKOW GPS2 GRSF1 GSE1 GTF2B GTF2E1 GTF2E2 GTF2F1 GTF2F2 GTF2H1 GTF3C1 GTF3C2 GTF3C3 GTF3C5 HCFC2 HDAC1 HDAC2 HDAC5 HDAC9 HELLS HIRA HIRIP3 HIVEP1 HLTF HMG20A HMG20B HMGXB4 HMX3 HNRNPUL2 HOMEZ HOXA10 HOXA11 IARS2 IBA57 IDH2 IK IKZF1 IKZF5 ILKAP IMP3 INCENP ING3 INO80 INO80D INTS1 INTS12 INTS15 INTS2 INTS3 INTS4 INTS9 IRF2 IRF2BP1 IRF2BP2 IRF8 ISG20L2 ISOC2 ITGB2 IWS1 JUNB JUND KANSL1 KANSL3 KAT7 KAT8 KDM1A KDM1B KDM2A KDM2B KDM3A KDM4B KDM5A KDM6A KDM6B KIAA1958 KIF18B KIF20B KIF22 KIF2A KIF2C KIFC1 KIN KRI1 KRR1 L3MBTL2 L3MBTL3 LARP7 LAS1L LCOR LCORL LDB1 LEMD3 LENG8 LEO1 LIG1 LIG3 LIG4 LIN54 LIN9 LRIF1 LSG1 LSM4 LYAR MAFG MAK16 MAML1 MAX MAZ MBD1 MBD2 MBD3 MBD4 MBNL1 MBTD1 MCM10 MCM3AP MECP2 MED12 MED14 MED15 MED23 MED24 MED26 MED27 MED8 MEF2A MEF2C MEF2D MEIS1 MEIS2 MEPCE METTL3 MGA MIDEAS MIS18BP1 MLH1 MLLT1 MLLT10 MLLT6 MMS22L MNAT1 MNT MOB3A MORC2 MORC3 MPG MPHOSPH10 MPHOSPH6 MPHOSPH8 MPND MRGBP MSANTD2 MSH3 MSL1 MSL2 MSL3 MTA1 MTA2 MTCH2 MTF2 MUC19 MYB MYBL2 MYO10 MYSM1 NABP2 NACC1 NBN NCAPD3 NCAPG2 NCBP1 NCBP2 NCOA1 NCOA2 NCOA3 NCOA5 NCOA6 NCOR1 NCOR2 NDUFA10 NFATC1 NFIC NFIL3 NFIX NFRKB NGDN NIPBL NMNAT1 NNT NOC2L NOC3L NOC4L NOL10 NOL11 NOL12 NOL8 NOL9 NOM1 NOP14 NOP9 NOSIP NPAT NPLOC4 NR2C1 NR2C2 NRBF2 NSD1 NSRP1 NUCKS1 NUDT16L1 NUP107 NUP160 NUP210 NUP62 NUP98 NUSAP1 NVL NXF1 OGDH ONECUT2 ORC1 ORC3 OXNAD1 PAF1 PAK1IP1 PALB2 PAPOLG PARN PAXIP1 PBRM1 PBX2 PBX3 PCF11 PCIF1 PDCD11 PDCD4 PDLIM1 PDS5A PDS5B PELP1 PHAX PHC2 PHC3 PHF10 PHF12 PHF14 PHF2 PHF20L1 PHF23 PHF8 PHIP PHRF1 PIAS1 PIAS2 PIAS4 PINX1 PLRG1 PML PMPCB PNISR POGK POGZ POLD1 POLD3 POLE POLH POLK POLR1E POLR1G POM121 POM121C POP1 POU2F1 PPA2 PPHLN1 PPIL2 PPP1R8 PPWD1 PQBP1 PRC1 PRCC PRDM15 PRDM2 PREB PRP4K PRR12 PRR3 PRSS1 PRSS3 PTPRZ1 PUS1 QKI QSER1 RAD18 RAD21 RAI1 RALY RAVER1 RB1 RBAK RBBP4 RBBP5 RBBP7 RBM12B RBM15 RBM15B RBM19 RBM22 RBM33 RBM34 RBM4 RBM41 RBM48 RBM5 RBM6 RBM7 RBMX2 RBPJ RCC1 RCL1 RCOR1 RCOR3 RECQL5 RESF1 REV3L REXO4 RFC1 RFX1 RFX5 RING1 RLF RMI1 RNASEH2B RNF169 RNF2 RNF20 RNF40 RNGTT RNMT RNPC3 RP9 RPAP3 RPP25 RPP30 RPP38 RREB1 RRP1 RRP15 RRP7A RRP8 RRS1 RSBN1 RSBN1L RSF1 RSRC2 RTF1 RUNX1 RUNX2 SAGE1 SAMD1 SAP130 SATB1 SATB2 SBNO1 SCAF1 SCAF11 SCAF4 SCAF8 SDAD1 SDHB SEC24C SENP1 SENP5 SENP6 SEPTIN9 SETD1B SETD2 SETX SFSWAP SHPRH SIRT1 SIRT6 SKI SLC25A24 SLC27A5 SLC4A1AP SLC75A1 SLTM SLU7 SLX4 SLX4IP SLX9 SMARCA5 SMARCAD1 SMARCAL1 SMARCB1 SMARCD1 SMARCD2 SMC1A SMC3 SMC5 SMNDC1 SNAPC4 SP100 SP2 SPCS2 SPI1 SPTY2D1 SRBD1 SRCAP SRFBP1 SS18 SSBP3 STAG1 STAG2 STAU2 STT3A STT3B SUCLG1 SUDS3 SUPT6H SUPT7L SURF6 SUV39H1 SUZ12 SYF2 SYMPK TADA3 TAF1 TAF2 TAF3 TAF4 TAF4B TAF6 TAF7 TAF9 TAF9B TASOR2 TBC1D8 TBL2 TBL3 TCF12 TCF20 TCF3 TDP1 TENT4B TET2 TEX10 TFAP4 TFDP1 THOC1 THOC7 TIMM44 TLE1 TLK1 TMA16 TMED10 TMED9 TMEM33 TNRC18 TOE1 TONSL TOP3A TOPBP1 TOR1AIP1 TPD52L2 TRERF1 TRIM22 TRIM24 TRIM25 TRIM33 TRIM56 TRIP12 TRMT6 TSHZ1 TSHZ3 TSLIG2 TSPAN10 TTC14 TTF1 UBN1 UBN2 UBTF UHRF1 UHRF2 UIMC1 UNC93B1 URB1 URB2 USF1 USP10 USP22 USP3 USP36 USP39 USP48 UTP14A UTP18 UTP20 UTP25 UTP3 UTY UVSSA VAPA VEZF1 VPS72 VRK1 VRK2 VRK3 WAC WBP11 WBP4 WDHD1 WDR3 WDR33 WDR43 WDR46 WDR70 WDR75 WDR76 WIZ WRN WRNIP1 WT1 XPC XRCC1 YTHDC1 YY1 YY1AP1 ZBED4 ZBTB10 ZBTB26 ZBTB34 ZBTB35 ZBTB4 ZBTB40 ZBTB7A ZBTB9 ZC3H13 ZC3H18 ZC3H4 ZC3HC1 ZEB2 ZFC3H1 ZFP62 ZFX ZHX1 ZHX2 ZHX3 ZKSCAN1 ZKSCAN4 ZMYM1 ZMYM2 ZMYM3 ZMYM4 ZMYM6 ZMYND8 ZNF121 ZNF136 ZNF143 ZNF146 ZNF148 ZNF174 ZNF184 ZNF2 ZNF207 ZNF217 ZNF24 ZNF280C ZNF280D ZNF281 ZNF292 ZNF317 ZNF346 ZNF362 ZNF384 ZNF451 ZNF512 ZNF512B ZNF516 ZNF518A ZNF532 ZNF557 ZNF592 ZNF609 ZNF618 ZNF629 ZNF644 ZNF646 ZNF652 ZNF668 ZNF680 ZNF687 ZNF780A ZNF787 ZNF800 ZNF823 ZNF830 ZNF845 ZNF865 ZZZ3

Column: NIHMS1788564-supplement-Supplementary_Tables_1-8.xlsx-Supp_Table_7-8-Crapome_of_experiments_detected
Genes (914): AARS2 AATF ABCC3 ACO2 ACSL4 ACTL6A ACTR3C ACTR5 ADNP2 AFF4 AHDC1 AK2 AKAP17A AKAP8 AKAP8L ALDH3A2 ALKBH5 ANAPC1 ANAPC4 ANGEL2 ANKRD11 ANLN ANP32E AP3M2 AQR ARHGAP11A ARID1A ARID1B ARID2 ARID3A ARID4A ARID4B ARID5A ARNT ASF1A ASXL2 ATAD2 ATAD2B ATAD5 ATF1 ATF7IP ATM ATN1 ATP13A1 ATP5PB ATP5PD ATRIP ATXN7L1 BAG1 BAHCC1 BAP1 BARD1 BAZ1A BAZ2B BBX BCCIP BCL11A BCL7C BCL9L BCORL1 BEND3 BICRA BICRAL BLM BMS1 BOP1 BRAP BRCA1 BRCA2 BRD1 BRD2 BRD3 BRD7 BRD9 BRIP1 BTK BUD13 BUD31 C12orf43 C18orf21 C19orf47 C1orf35 C8orf82 C9orf78 CAAP1 CABIN1 CACTIN CALN1 CASD1 CASP8AP2 CASZ1 CBFA2T3 CBFB CBX2 CBX4 CBX5 CBX8 CCAR1 CCDC137 CCDC174 CCDC71 CCDC86 CCNK CCNT1 CCNT2 CD2BP2 CDC23 CDC27 CDC40 CDCA2 CDCA5 CDCA8 CDK11A CDK11B CDK2AP1 CDK7 CDK8 CDKN2AIP CDYL CEBPA CEBPG CEBPZ CENPC CENPE CENPF CENPT CENPU CENPV CEPT1 CERS6 CGAS CGNL1 CHAF1A CHAF1B CHD1 CHD2 CHD3 CHD4 CHD6 CHD9 CHRAC1 CHTOP CIAPIN1 CIMIP2C CIZ1 CLK3 CMSS1 CMTR1 COIL COPZ1 COQ8A CORO1A CPNE8 CPSF4 CREB1 CREBBP CRNKL1 CSNK2B CSTF3 CTBP2 CTCF CTDSPL2 CTNNBL1 CTR9 CUX1 CWC22 CWC25 CWC27 CWF19L1 CWF19L2 DAXX DBR1 DCAF13 DDX20 DDX23 DDX24 DDX27 DDX31 DDX49 DDX51 DDX52 DDX55 DDX56 DEAF1 DENND3 DGCR8 DGKZ DHX16 DHX37 DHX38 DHX8 DIS3 DMAP1 DNAH10 DNAJB1 DNAJC13 DNAJC17 DNAJC9 DNTTIP1 DNTTIP2 DOCK2 DOCK8 DOT1L DPF2 DR1 DROSHA DVL1 E2F6 EBF3 EBNA1BP2 EFHB EHMT1 EHMT2 ELF2 ELF4 ELL ELOA EMC1 EME1 EMG1 EMSY EP300 EP400 EPC1 EPC2 ERCC3 ERCC5 ERCC6 ERCC6L ESCO2 ESRRA ESS2 ESYT2 ETV6 EZH2 FAM32A FANCI FARSB FASTKD5 FBRS FDXR FLI1 FNBP4 FOSL2 FOXJ3 FOXK1 FOXK2 FOXP1 FOXP4 FRG1 FSAF1 FXR1 GABPA GAK GCN1 GFI1 GLYR1 GNL3L GOLGA8R GON4L GPALPP1 GPATCH4 GPATCH8 GPKOW GPS2 GRSF1 GSE1 GTF2B GTF2E1 GTF2E2 GTF2F1 GTF2F2 GTF2H1 GTF3C1 GTF3C2 GTF3C3 GTF3C5 HACD3 HASPIN HCFC2 HDAC1 HDAC2 HDAC5 HDAC9 HDHD5 HELLS HIRA HIRIP3 HIVEP1 HLTF HMG20A HMG20B HMGXB4 HMX3 HNRNPLL HNRNPUL2 HOMEZ HOXA10 HOXA11 IARS2 IBA57 ICE1 ICE2 IDH2 IK IKZF1 IKZF5 ILKAP IMP3 INCENP ING3 INO80 INO80D INTS1 INTS12 INTS13 INTS15 INTS2 INTS3 INTS4 INTS9 IRF2 IRF2BP1 IRF2BP2 IRF8 ISG20L2 ISOC2 ISY1-RAB43 ITGB2 IWS1 JADE3 JUNB JUND KANSL1 KANSL3 KAT7 KAT8 KDM1A KDM1B KDM2A KDM2B KDM3A KDM4B KDM5A KDM6A KDM6B KIAA1958 KIF18B KIF20B KIF22 KIF2A KIF2C KIFC1 KIN KMT2A KMT2B KMT2C KMT2D KMT5B KNL1 KNOP1 KRI1 KRR1 L3MBTL2 L3MBTL3 LARP7 LAS1L LCOR LCORL LDB1 LEMD3 LENG8 LEO1 LIG1 LIG3 LIG4 LIN54 LIN9 LRIF1 LSG1 LSM4 LYAR MAFG MAK16 MAML1 MAX MAZ MBD1 MBD2 MBD3 MBD4 MBNL1 MBTD1 MCM10 MCM3AP MECP2 MED12 MED14 MED15 MED23 MED24 MED26 MED27 MED8 MEF2A MEF2C MEF2D MEIS1 MEIS2 MEPCE METTL3 MGA MIDEAS MIS18BP1 MLH1 MLLT1 MLLT10 MLLT6 MMS22L MNAT1 MNT MOB3A MORC2 MORC3 MPG MPHOSPH10 MPHOSPH6 MPHOSPH8 MPND MRE11 MRGBP MSANTD2 MSH3 MSL1 MSL2 MSL3 MTA1 MTA2 MTCH2 MTF2 MUC19 MYB MYBL2 MYO10 MYSM1 NABP2 NACC1 NBN NCAPD3 NCAPG2 NCBP1 NCBP2 NCBP3 NCOA1 NCOA2 NCOA3 NCOA5 NCOA6 NCOR1 NCOR2 NDUFA10 NELFA NELFCD NFATC1 NFIC NFIL3 NFIX NFRKB NGDN NIFK NIPBL NKAPD1 NMNAT1 NNT NOC2L NOC3L NOC4L NOL10 NOL11 NOL12 NOL8 NOL9 NOM1 NOP14 NOP53 NOP9 NOSIP NPAT NPLOC4 NR2C1 NR2C2 NRBF2 NSD1 NSD2 NSD3 NSRP1 NUCKS1 NUDT16L1 NUP107 NUP160 NUP210 NUP62 NUP98 NUSAP1 NVL NXF1 OGDH ONECUT2 ORC1 ORC3 OXNAD1 PAF1 PAK1IP1 PALB2 PALM2AKAP2 PAPOLG PARN PAXBP1 PAXIP1 PBRM1 PBX2 PBX3 PCF11 PCIF1 PDCD11 PDCD4 PDLIM1 PDS5A PDS5B PELP1 PHAX PHC2 PHC3 PHF10 PHF12 PHF14 PHF2 PHF20L1 PHF23 PHF8 PHIP PHRF1 PIAS1 PIAS2 PIAS4 PINX1 PLRG1 PML PMPCB PMS2 PNISR POGK POGZ POLD1 POLD3 POLE POLH POLK POLR1E POLR1G POLR3C POM121 POM121C POP1 POU2F1 PPA2 PPAN PPHLN1 PPIL2 PPP1R8 PPP4R3A PPP4R3B PPWD1 PQBP1 PRC1 PRCC PRDM15 PRDM2 PREB PRP4K PRR12 PRR3 PRSS1 PRSS3 PTPRZ1 PUM3 PUS1 PWP2 QKI QSER1 RACK1 RAD18 RAD21 RAI1 RALY RAVER1 RB1 RBAK RBBP4 RBBP5 RBBP7 RBM12B RBM15 RBM15B RBM19 RBM22 RBM33 RBM34 RBM4 RBM41 RBM48 RBM5 RBM6 RBM7 RBMX2 RBPJ RCC1 RCL1 RCOR1 RCOR3 RECQL5 RESF1 REV3L REXO4 RFC1 RFX1 RFX5 RING1 RIOX2 RLF RMI1 RMP64 RNASEH2B RNF169 RNF2 RNF20 RNF40 RNGTT RNMT RNPC3 RP9 RPAP3 RPP25 RPP30 RPP38 RREB1 RRP1 RRP15 RRP7A RRP8 RRS1 RSBN1 RSBN1L RSF1 RSRC2 RTCB RTF1 RUNX1 RUNX2 SAGE1 SAMD1 SAP130 SATB1 SATB2 SBNO1 SCAF1 SCAF11 SCAF4 SCAF8 SDAD1 SDHB SEC24C SENP1 SENP5 SENP6 SETD1B SETD2 SETX SF3B6 SFSWAP SGO2 SHPRH SIRT1 SIRT6 SKI SLC25A24 SLC27A5 SLC4A1AP SLC75A1 SLF2 SLTM SLU7 SLX4 SLX4IP SLX9 SMARCA5 SMARCAD1 SMARCAL1 SMARCB1 SMARCD1 SMARCD2 SMC1A SMC3 SMC5 SMNDC1 SNAPC4 SNU13 SP100 SP2 SPCS2 SPI1 SPTY2D1 SQOR SRBD1 SRCAP SRFBP1 SRPRA SS18 SSBP3 STAG1 STAG2 STAU2 STT3A STT3B SUCLG1 SUDS3 SUPT20H SUPT6H SUPT7L SURF6 SUV39H1 SUZ12 SYF2 SYMPK TADA3 TAF1 TAF2 TAF3 TAF4 TAF4B TAF6 TAF7 TAF9 TAF9B TASOR2 TBC1D8 TBL2 TBL3 TCF12 TCF20 TCF3 TDP1 TENT4B TET2 TEX10 TFAP4 TFDP1 THOC1 THOC7 TIMM44 TLE1 TLK1 TMA16 TMED10 TMED9 TMEM33 TNRC18 TOE1 TONSL TOP3A TOPBP1 TOR1AIP1 TPD52L2 TRERF1 TRIM22 TRIM24 TRIM25 TRIM33 TRIM56 TRIP12 TRMT6 TSHZ1 TSHZ3 TSLIG2 TSPAN10 TTC14 TTF1 UBN1 UBN2 UBTF UHRF1 UHRF2 UIMC1 UNC93B1 URB1 URB2 USF1 USP10 USP22 USP3 USP36 USP39 USP48 UTP11 UTP14A UTP18 UTP20 UTP25 UTP3 UTY UVSSA VAPA VEZF1 VIRMA VPS72 VRK1 VRK2 VRK3 WAC WAPL WBP11 WBP4 WDHD1 WDR3 WDR33 WDR43 WDR46 WDR70 WDR75 WDR76 WIZ WRN WRNIP1 WT1 XPC XRCC1 YTHDC1 YY1 YY1AP1 ZBED4 ZBTB10 ZBTB14 ZBTB21 ZBTB26 ZBTB34 ZBTB35 ZBTB4 ZBTB40 ZBTB7A ZBTB9 ZC3H13 ZC3H18 ZC3H4 ZC3HC1 ZEB2 ZFC3H1 ZFP62 ZFX ZHX1 ZHX2 ZHX3 ZKSCAN1 ZKSCAN4 ZMYM1 ZMYM2 ZMYM3 ZMYM4 ZMYM6 ZMYND8 ZNF106 ZNF121 ZNF136 ZNF143 ZNF146 ZNF148 ZNF174 ZNF184 ZNF2 ZNF207 ZNF217 ZNF24 ZNF280C ZNF280D ZNF281 ZNF292 ZNF317 ZNF346 ZNF362 ZNF384 ZNF451 ZNF512 ZNF512B ZNF516 ZNF518A ZNF532 ZNF557 ZNF592 ZNF609 ZNF618 ZNF629 ZNF644 ZNF646 ZNF652 ZNF668 ZNF680 ZNF687 ZNF780A ZNF787 ZNF800 ZNF823 ZNF830 ZNF845 ZNF865 ZZZ3

Column: NIHMS1788564-supplement-Supplementary_Tables_1-8.xlsx-Supp_Table_7-9-Unnamed_0
Genes (1418): AARS2 AATF ABCC3 ABR ACACA ACACB ACAT1 ACIN1 ACO2 ACSL4 ACTA1 ACTB ACTL6A ACTR3C ACTR5 ADAR ADNP ADNP2 AFF4 AHCTF1 AHDC1 AHNAK AK2 AKAP17A AKAP8 AKAP8L ALDH18A1 ALDH3A2 ALKBH5 ALYREF ANAPC1 ANAPC4 ANGEL2 ANKRD11 ANLN ANP32E AP3M2 API5 AQR ARGLU1 ARHGAP11A ARID1A ARID1B ARID2 ARID3A ARID3B ARID4A ARID4B ARID5A ARL6IP4 ARNT ASF1A ASXL2 ATAD2 ATAD2B ATAD5 ATF1 ATF7IP ATM ATN1 ATP13A1 ATP1A1 ATP2A2 ATP5F1A ATP5F1B ATP5PB ATP5PD ATP5PO ATRIP ATRX ATXN7L1 BAG1 BAHCC1 BAP1 BARD1 BAZ1A BAZ1B BAZ2A BAZ2B BBX BCCIP BCL11A BCL7C BCL9L BCLAF1 BCORL1 BEND3 BICRA BICRAL BLM BMS1 BOD1L1 BOP1 BPTF BRAP BRCA1 BRCA2 BRD1 BRD2 BRD3 BRD4 BRD7 BRD9 BRIP1 BRIX1 BTK BUB3 BUD13 BUD31 BYSL CAAP1 CABIN1 CACTIN CALN1 CANX CAPZB CASD1 CASP8AP2 CASZ1 CBFA2T3 CBFB CBX2 CBX3 CBX4 CBX5 CBX8 CCAR1 CCAR2 CCDC137 CCDC174 CCDC71 CCDC86 CCNK CCNT1 CCNT2 CCT5 CCT6A CCT8 CD2BP2 CDC23 CDC27 CDC40 CDC5L CDC73 CDCA2 CDCA5 CDCA8 CDK11A CDK11B CDK12 CDK13 CDK2AP1 CDK7 CDK8 CDK9 CDKN2AIP CDYL CEBPA CEBPG CEBPZ CENPC CENPE CENPF CENPT CENPU CENPV CEPT1 CERS6 CFL1 CGAS CGNL1 CHAF1A CHAF1B CHAMP1 CHD1 CHD2 CHD3 CHD4 CHD5 CHD6 CHD7 CHD8 CHD9 CHERP CHRAC1 CHTOP CIAPIN1 CIC CIZ1 CLINT1 CLK3 CLTC CMSS1 CMTR1 COIL COPA COPB1 COPG2 COPZ1 COQ8A CORO1A CORO1B CPNE8 CPSF1 CPSF2 CPSF3 CPSF4 CPSF6 CPSF7 CREB1 CREBBP CRKL CRNKL1 CSNK2B CSTF2 CSTF2T CSTF3 CTBP2 CTCF CTDSPL2 CTNNBL1 CTR9 CUL4B CUX1 CWC15 CWC22 CWC25 CWC27 CWF19L1 CWF19L2 DAXX DAZAP1 DBR1 DCAF13 DCD DDOST DDX1 DDX10 DDX17 DDX18 DDX20 DDX21 DDX23 DDX24 DDX27 DDX31 DDX39A DDX39B DDX3X DDX3Y DDX41 DDX42 DDX46 DDX49 DDX5 DDX50 DDX51 DDX52 DDX54 DDX55 DDX56 DEAF1 DEK DENND3 DGCR8 DGKZ DHX15 DHX16 DHX37 DHX38 DHX8 DHX9 DIDO1 DIS3 DKC1 DMAP1 DNAH10 DNAJA1 DNAJB1 DNAJC13 DNAJC17 DNAJC8 DNAJC9 DNMT1 DNTTIP1 DNTTIP2 DOCK2 DOCK8 DOT1L DPF2 DPY30 DR1 DROSHA DVL1 DYNLL1 E2F6 EBF3 EBNA1BP2 EDC4 EDF1 EEF1A1 EEF1B2 EEF1G EEF2 EFHB EFTUD2 EHMT1 EHMT2 EIF2S3 EIF3A EIF3D EIF4A1 EIF4A3 EIF4B EIF4G1 EIF4H ELAVL1 ELF1 ELF2 ELF4 ELL ELOA EMC1 EME1 EMG1 EP300 EP400 EPB41L3 EPC1 EPC2 ERCC3 ERCC5 ERCC6 ERCC6L ERH ESCO2 ESF1 ESRRA ESS2 ESYT1 ESYT2 ETFA ETV6 EWSR1 EXOSC10 EXOSC9 EZH2 FAM32A FANCI FARSB FASN FASTKD5 FBL FBRS FDXR FEN1 FIP1L1 FLI1 FLNA FLNC FNBP4 FOSL2 FOXJ3 FOXK1 FOXK2 FOXP1 FOXP4 FRG1 FTSJ3 FUBP1 FUBP3 FUS FXR1 GABPA GAK GAPDH GATAD2A GATAD2B GCN1 GEMIN5 GFI1 GIGYF2 GLUD1 GLYR1 GMPS GNL2 GNL3 GNL3L GOLGA8R GON4L GPALPP1 GPATCH1 GPATCH4 GPATCH8 GPKOW GPS2 GRSF1 GSE1 GTF2B GTF2E1 GTF2E2 GTF2F1 GTF2F2 GTF2H1 GTF2I GTF3C1 GTF3C2 GTF3C3 GTF3C4 GTF3C5 GTPBP4 H1-2 H1-4 H1-5 H2AC20 H2AC25 H2AZ2 H2BC18 H2BC21 H3-3A H4C1 HACD3 HADHA HASPIN HAUS6 HCFC1 HCFC2 HDAC1 HDAC2 HDAC5 HDAC9 HDGFL2 HDHD5 HDLBP HEATR1 HELLS HIRA HIRIP3 HIVEP1 HLTF HMG20A HMG20B HMGA1 HMGB1 HMGB2 HMGXB4 HMX3 HNRNPA0 HNRNPA1 HNRNPA2B1 HNRNPA3 HNRNPAB HNRNPC HNRNPD HNRNPDL HNRNPF HNRNPH1 HNRNPH2 HNRNPH3 HNRNPK HNRNPL HNRNPLL HNRNPM HNRNPR HNRNPU HNRNPUL1 HNRNPUL2 HOMEZ HOXA10 HOXA11 HP1BP3 HSP90AB1 HSP90B1 HSPA5 HSPA8 HSPA9 HSPD1 HSPH1 HTATSF1 IARS2 IBA57 ICE1 ICE2 IDH2 IFI16 IGF2BP2 IK IKZF1 IKZF5 ILF3 ILKAP IMP3 INCENP ING3 INO80 INO80D INTS1 INTS12 INTS13 INTS2 INTS3 INTS4 INTS9 IPO7 IPO8 IRF2 IRF2BP1 IRF2BP2 IRF8 ISG20L2 ISOC2 ISY1-RAB43 ITGB2 IWS1 JADE3 JMJD1C JUNB JUND KANSL1 KANSL3 KAT7 KAT8 KDM1A KDM1B KDM2A KDM2B KDM3A KDM3B KDM4B KDM5A KDM6A KDM6B KEAP1 KHDRBS1 KHSRP KIAA1958 KIF18B KIF20B KIF22 KIF2A KIF2C KIF4A KIFC1 KIN KMT2A KMT2B KMT2C KMT2D KMT5B KNL1 KRI1 KRR1 KRT1 KRT10 KRT14 KRT2 KRT5 KRT9 L3MBTL2 L3MBTL3 LARP1 LARP7 LAS1L LBR LCOR LCORL LDB1 LEMD3 LENG8 LEO1 LGALS1 LIG1 LIG3 LIG4 LIN54 LIN9 LMNA LMNB1 LMNB2 LONP1 LRIF1 LRPPRC LRWD1 LSG1 LSM4 LUC7L2 LUC7L3 LYAR MACROH2A1 MAFG MAK16 MAML1 MATR3 MAX MAZ MBD1 MBD2 MBD3 MBD4 MBNL1 MBTD1 MCCC1 MCCC2 MCM10 MCM2 MCM3 MCM3AP MCM4 MCM5 MCM6 MCM7 MDC1 MECP2 MED1 MED12 MED14 MED15 MED23 MED24 MED26 MED27 MED8 MEF2A MEF2C MEF2D MEIS1 MEIS2 MEPCE METTL3 MFAP1 MGA MIDEAS MIS18BP1 MKI67 MLH1 MLLT1 MLLT10 MLLT6 MMS22L MNAT1 MNT MOB3A MORC2 MORC3 MPG MPHOSPH10 MPHOSPH6 MPHOSPH8 MPND MRE11 MRGBP MRTFB MSANTD2 MSH2 MSH3 MSH6 MSL1 MSL2 MSL3 MTA1 MTA2 MTCH2 MTDH MTF2 MTHFD1 MTHFD1L MTREX MUC19 MYB MYBBP1A MYBL2 MYH9 MYO10 MYO1G MYSM1 NABP2 NACA NACC1 NAP1L1 NAP1L4 NASP NAT10 NBN NCAPD3 NCAPG2 NCAPH NCBP1 NCBP2 NCOA1 NCOA2 NCOA3 NCOA5 NCOA6 NCOR1 NCOR2 NDUFA10 NELFA NELFCD NELFE NFATC1 NFIC NFIL3 NFIX NFRKB NGDN NIFK NIPBL NKRF NKTR NMNAT1 NNT NOC2L NOC3L NOC4L NOL10 NOL11 NOL12 NOL6 NOL8 NOL9 NOLC1 NOM1 NONO NOP14 NOP2 NOP53 NOP56 NOP58 NOP9 NOSIP NPAT NPLOC4 NPM1 NPM3 NR2C1 NR2C2 NRBF2 NSD1 NSD2 NSD3 NSRP1 NSUN2 NUCKS1 NUCLEOLIN NUDT16L1 NUDT21 NUMA1 NUP107 NUP133 NUP153 NUP155 NUP160 NUP205 NUP210 NUP214 NUP50 NUP62 NUP88 NUP93 NUP98 NUSAP1 NVL NXF1 OGDH OGT ONECUT2 ORC1 ORC2 ORC3 OXNAD1 PABPN1 PAF1 PAK1IP1 PALB2 PALM2AKAP2 PAPOLA PAPOLG PARN PARP1 PAXBP1 PAXIP1 PBRM1 PBX2 PBX3 PC PCBP1 PCBP2 PCCA PCCB PCF11 PCIF1 PCNP PDCD11 PDCD4 PDIA3 PDLIM1 PDS5A PDS5B PELP1 PES1 PHAX PHC2 PHC3 PHF10 PHF12 PHF14 PHF2 PHF20L1 PHF23 PHF3 PHF6 PHF8 PHIP PHRF1 PIAS1 PIAS2 PIAS4 PINX1 PLEC PLRG1 PML PMPCB PMS2 PNISR PNN POGK POGZ POLD1 POLD3 POLDIP3 POLE POLH POLK POLR1E POLR1G POLR2A POLR3C POM121 POM121C POP1 POU2F1 PPA2 PPAN PPHLN1 PPIL2 PPIL4 PPP1CA PPP1R10 PPP1R8 PPP4R3A PPP4R3B PPWD1 PQBP1 PRC1 PRCC PRDM15 PRDM2 PRDX3 PREB PRKDC PRP4K PRPF19 PRPF3 PRPF31 PRPF4 PRPF40A PRPF6 PRPF8 PRR12 PRR3 PRRC2A PRSS1 PRSS3 PSIP1 PSME3 PSPC1 PTBP1 PTPRZ1 PUF60 PUM3 PUS1 PWP2 QKI QSER1 RAB10 RACK1 RAD18 RAD21 RAD50 RAI1 RALY RAN RANBP2 RANBP3 RANGAP1 RAVER1 RB1 RBAK RBBP4 RBBP5 RBBP6 RBBP7 RBM10 RBM12B RBM14 RBM15 RBM15B RBM17 RBM19 RBM22 RBM25 RBM26 RBM27 RBM28 RBM33 RBM34 RBM39 RBM4 RBM41 RBM48 RBM5 RBM6 RBM7 RBMX RBMX2 RBPJ RCC1 RCC2 RCL1 RCOR1 RCOR3 RECQL5 RESF1 REV3L REXO4 RFC1 RFC4 RFX1 RFX5 RIF1 RING1 RIOX2 RLF RMI1 RNASEH2B RNF169 RNF2 RNF20 RNF40 RNGTT RNMT RNPC3 RNPS1 RP9 RPA1 RPAP3 RPL10 RPL11 RPL12 RPL13 RPL13A RPL14 RPL15 RPL17 RPL18 RPL18A RPL19 RPL21 RPL22 RPL23 RPL24 RPL27A RPL29 RPL3 RPL34 RPL38 RPL4 RPL5 RPL6 RPL7A RPL8 RPL9 RPN1 RPN2 RPP25 RPP30 RPP38 RPRD2 RPS10 RPS11 RPS12 RPS14 RPS15A RPS16 RPS2 RPS20 RPS21 RPS23 RPS25 RPS26 RPS27L RPS28 RPS3 RPS3A RPS4X RPS6 RPS7 RPS8 RPS9 RREB1 RRP1 RRP12 RRP15 RRP1B RRP7A RRP8 RRS1 RSBN1 RSBN1L RSF1 RSL1D1 RSRC2 RTF1 RTN4 RUNX1 RUNX2 RUVBL1 RUVBL2 SAFB SAFB2 SAGE1 SAMD1 SAP130 SAP30BP SARNP SART1 SART3 SATB1 SATB2 SBNO1 SCAF1 SCAF11 SCAF4 SCAF8 SCML2 SDAD1 SDHA SDHB SEC24C SENP1 SENP5 SENP6 SERBP1 SET SETD1B SETD2 SETX SF1 SF3A1 SF3A2 SF3A3 SF3B1 SF3B2 SF3B3 SF3B4 SF3B6 SFPQ SFSWAP SGO2 SHPRH SIN3A SIN3B SIRT1 SIRT6 SKI SLC1A5 SLC25A24 SLC25A3 SLC25A5 SLC25A6 SLC27A5 SLC3A2 SLC4A1AP SLC75A1 SLF2 SLTM SLU7 SLX4 SLX4IP SLX9 SMARCA2 SMARCA4 SMARCA5 SMARCAD1 SMARCAL1 SMARCB1 SMARCC1 SMARCC2 SMARCD1 SMARCD2 SMARCE1 SMC1A SMC2 SMC3 SMC4 SMC5 SMCHD1 SMNDC1 SNAPC4 SNRNP200 SNRNP40 SNRNP70 SNRPA1 SNRPB SNRPC SNRPD1 SNRPD2 SNRPD3 SNRPE SNU13 SNW1 SON SP100 SP2 SPCS2 SPEN SPI1 SPTY2D1 SQOR SRBD1 SRCAP SREK1 SRFBP1 SRP14 SRP68 SRP9 SRPRA SRRM1 SRRM2 SRRT SRSF10 SRSF11 SRSF2 SRSF3 SRSF4 SRSF5 SRSF6 SRSF7 SRSF9 SS18 SSB SSBP3 SSR4 SSRP1 STAG1 STAG2 STAT1 STAT3 STAU2 STRBP STT3A STT3B SUB1 SUCLG1 SUDS3 SUGP1 SUGP2 SUPT16H SUPT20H SUPT5H SUPT6H SUPT7L SURF4 SURF6 SUV39H1 SUZ12 SYF2 SYMPK SYNCRIP TADA3 TAF1 TAF15 TAF2 TAF3 TAF4 TAF4B TAF6 TAF7 TAF9 TAF9B TARDBP TASOR TASOR2 TBC1D8 TBL2 TBL3 TCERG1 TCF12 TCF20 TCF3 TCOF1 TCP1 TDP1 TECR TENT4B TET2 TEX10 TFAP4 TFDP1 TFIP11 THOC1 THOC2 THOC7 THRAP3 TIMM44 TLE1 TLK1 TMA16 TMED10 TMED9 TMEM33 TMPO TNRC18 TOE1 TONSL TOP1 TOP2A TOP2B TOP3A TOPBP1 TOR1AIP1 TOX4 TP53BP1 TPD52L2 TPR TPX2 TRAP1 TRERF1 TRIM22 TRIM24 TRIM25 TRIM28 TRIM33 TRIM56 TRIP12 TRMT1L TRMT6 TSHZ1 TSHZ3 TSPAN10 TSR1 TTC14 TTF1 TUBB TUFM TXN TXNL1 U2AF1 U2AF2 U2SURP UBA52 UBN1 UBN2 UBTF UHRF1 UHRF2 UIMC1 UNC93B1 UQCRC1 UQCRC2 URB1 URB2 USF1 USP10 USP15 USP22 USP3 USP36 USP39 USP48 USP7 UTP11 UTP14A UTP18 UTP20 UTP25 UTP3 UTY UVSSA VAPA VCPIP1 VDAC2 VDAC3 VEZF1 VIM VIRMA VPS72 VRK1 VRK2 VRK3 WAC WAPL WBP11 WBP4 WDHD1 WDR18 WDR3 WDR33 WDR36 WDR43 WDR46 WDR70 WDR75 WDR76 WIZ WRN WRNIP1 WT1 WWOX XAB2 XPC XRCC1 XRCC5 XRCC6 XRN1 XRN2 YEATS2 YLPM1 YTHDC1 YY1 YY1AP1 ZBED4 ZBTB10 ZBTB14 ZBTB21 ZBTB26 ZBTB33 ZBTB34 ZBTB35 ZBTB4 ZBTB40 ZBTB44 ZBTB7A ZBTB9 ZC3H11A ZC3H13 ZC3H14 ZC3H18 ZC3H4 ZC3HAV1 ZC3HC1 ZCCHC17 ZCCHC8 ZEB2 ZFC3H1 ZFP62 ZFR ZFX ZHX1 ZHX2 ZHX3 ZKSCAN1 ZKSCAN4 ZMYM1 ZMYM2 ZMYM3 ZMYM4 ZMYM6 ZMYND8 ZNF106 ZNF121 ZNF136 ZNF143 ZNF146 ZNF148 ZNF174 ZNF184 ZNF2 ZNF207 ZNF217 ZNF24 ZNF280C ZNF280D ZNF281 ZNF292 ZNF317 ZNF318 ZNF326 ZNF346 ZNF362 ZNF384 ZNF451 ZNF512 ZNF512B ZNF516 ZNF518A ZNF532 ZNF557 ZNF592 ZNF609 ZNF618 ZNF629 ZNF638 ZNF644 ZNF646 ZNF652 ZNF668 ZNF680 ZNF687 ZNF780A ZNF787 ZNF800 ZNF823 ZNF830 ZNF845 ZNF865 ZRANB2 ZZZ3

Column: NIHMS1788564-supplement-Supplementary_Tables_1-8.xlsx-Supp_Table_7-9-Unnamed_1
Genes (1385): AARS2 AATF ABCC3 ABR ACACA ACACB ACAT1 ACIN1 ACO2 ACSL4 ACTA1 ACTB ACTL6A ACTR3C ACTR5 ADAR ADNP ADNP2 AFF4 AHCTF1 AHDC1 AHNAK AK2 AKAP17A AKAP8 AKAP8L ALDH18A1 ALDH3A2 ALKBH5 ALYREF ANAPC1 ANAPC4 ANGEL2 ANKRD11 ANLN ANP32E AP3M2 API5 AQR ARGLU1 ARHGAP11A ARID1A ARID1B ARID2 ARID3A ARID3B ARID4A ARID4B ARID5A ARL6IP4 ARNT ASF1A ASXL2 ATAD2 ATAD2B ATAD5 ATF1 ATF7IP ATM ATN1 ATP13A1 ATP1A1 ATP2A2 ATP5F1A ATP5F1B ATP5PB ATP5PD ATP5PO ATRIP ATRX ATXN7L1 BAG1 BAHCC1 BAP1 BARD1 BAZ1A BAZ1B BAZ2A BAZ2B BBX BCCIP BCL11A BCL7C BCL9L BCLAF1 BCORL1 BEND3 BLM BMS1 BOD1L1 BOP1 BPTF BRAP BRCA1 BRCA2 BRD1 BRD2 BRD3 BRD4 BRD7 BRD9 BRIP1 BRIX1 BTK BUB3 BUD13 BUD31 BYSL CAAP1 CABIN1 CACTIN CALN1 CANX CAPZB CASD1 CASP8AP2 CASZ1 CBFA2T3 CBFB CBX2 CBX3 CBX4 CBX5 CBX8 CCAR1 CCAR2 CCDC137 CCDC174 CCDC71 CCDC86 CCNK CCNT1 CCNT2 CCT5 CCT6A CCT8 CD2BP2 CDC23 CDC27 CDC40 CDC5L CDC73 CDCA2 CDCA5 CDCA8 CDK11A CDK11B CDK12 CDK13 CDK2AP1 CDK7 CDK8 CDK9 CDKN2AIP CDYL CEBPA CEBPG CEBPZ CENPC CENPE CENPF CENPT CENPU CENPV CEPT1 CERS6 CFL1 CGAS CGNL1 CHAF1A CHAF1B CHAMP1 CHD1 CHD2 CHD3 CHD4 CHD5 CHD6 CHD7 CHD8 CHD9 CHERP CHRAC1 CHTOP CIAPIN1 CIC CIZ1 CLINT1 CLK3 CLTC CMSS1 CMTR1 COIL COPA COPB1 COPG2 COPZ1 CORO1A CORO1B CPNE8 CPSF1 CPSF2 CPSF3 CPSF4 CPSF6 CPSF7 CREB1 CREBBP CRKL CRNKL1 CSNK2B CSTF2 CSTF2T CSTF3 CTBP2 CTCF CTDSPL2 CTNNBL1 CTR9 CUL4B CUX1 CWC15 CWC22 CWC25 CWC27 CWF19L1 CWF19L2 DAXX DAZAP1 DBR1 DCAF13 DCD DDOST DDX1 DDX10 DDX17 DDX18 DDX20 DDX21 DDX23 DDX24 DDX27 DDX31 DDX39A DDX39B DDX3X DDX3Y DDX41 DDX42 DDX46 DDX49 DDX5 DDX50 DDX51 DDX52 DDX54 DDX55 DDX56 DEAF1 DEK DENND3 DGCR8 DGKZ DHX15 DHX16 DHX37 DHX38 DHX8 DHX9 DIDO1 DIS3 DKC1 DMAP1 DNAH10 DNAJA1 DNAJB1 DNAJC13 DNAJC17 DNAJC8 DNAJC9 DNMT1 DNTTIP1 DNTTIP2 DOCK2 DOCK8 DOT1L DPF2 DPY30 DR1 DROSHA DVL1 DYNLL1 E2F6 EBF3 EBNA1BP2 EDC4 EDF1 EEF1A1 EEF1B2 EEF1G EEF2 EFHB EFTUD2 EHMT1 EHMT2 EIF2S3 EIF3A EIF3D EIF4A1 EIF4A3 EIF4B EIF4G1 EIF4H ELAVL1 ELF1 ELF2 ELF4 ELL ELOA EMC1 EME1 EMG1 EP300 EP400 EPB41L3 EPC1 EPC2 ERCC3 ERCC5 ERCC6 ERCC6L ERH ESCO2 ESF1 ESRRA ESS2 ESYT1 ESYT2 ETFA ETV6 EWSR1 EXOSC10 EXOSC9 EZH2 FAM32A FANCI FARSB FASN FASTKD5 FBL FBRS FDXR FEN1 FIP1L1 FLI1 FLNA FLNC FNBP4 FOSL2 FOXJ3 FOXK1 FOXK2 FOXP1 FOXP4 FRG1 FTSJ3 FUBP1 FUBP3 FUS FXR1 GABPA GAK GAPDH GATAD2A GATAD2B GEMIN5 GFI1 GIGYF2 GLUD1 GLYR1 GMPS GNL2 GNL3 GNL3L GOLGA8R GON4L GPALPP1 GPATCH1 GPATCH4 GPATCH8 GPKOW GPS2 GRSF1 GSE1 GTF2B GTF2E1 GTF2E2 GTF2F1 GTF2F2 GTF2H1 GTF2I GTF3C1 GTF3C2 GTF3C3 GTF3C4 GTF3C5 GTPBP4 H1-2 H1-4 H1-5 H2AC20 H2AC25 H2AZ2 H2BC18 H2BC21 H3-3A H4C1 HADHA HASPIN HAUS6 HCFC1 HCFC2 HDAC1 HDAC2 HDAC5 HDAC9 HDGFL2 HDLBP HEATR1 HELLS HIRA HIRIP3 HIVEP1 HLTF HMG20A HMG20B HMGA1 HMGB1 HMGB2 HMGXB4 HMX3 HNRNPA0 HNRNPA1 HNRNPA2B1 HNRNPA3 HNRNPAB HNRNPC HNRNPD HNRNPDL HNRNPF HNRNPH1 HNRNPH2 HNRNPH3 HNRNPK HNRNPL HNRNPLL HNRNPM HNRNPR HNRNPU HNRNPUL1 HNRNPUL2 HOMEZ HOXA10 HOXA11 HP1BP3 HSP90AB1 HSP90B1 HSPA5 HSPA8 HSPA9 HSPD1 HSPH1 HTATSF1 IARS2 IBA57 IDH2 IFI16 IGF2BP2 IK IKZF1 IKZF5 ILF3 ILKAP IMP3 INCENP ING3 INO80 INO80D INTS1 INTS12 INTS2 INTS3 INTS4 INTS9 IPO7 IPO8 IRF2 IRF2BP1 IRF2BP2 IRF8 ISG20L2 ISOC2 ITGB2 IWS1 JMJD1C JUNB JUND KANSL1 KANSL3 KAT7 KAT8 KDM1A KDM1B KDM2A KDM2B KDM3A KDM3B KDM4B KDM5A KDM6A KDM6B KEAP1 KHDRBS1 KHSRP KIAA1958 KIF18B KIF20B KIF22 KIF2A KIF2C KIF4A KIFC1 KIN KMT2A KMT2B KMT2C KMT2D KRI1 KRR1 KRT1 KRT10 KRT14 KRT2 KRT5 KRT9 L3MBTL2 L3MBTL3 LARP1 LARP7 LAS1L LBR LCOR LCORL LDB1 LEMD3 LENG8 LEO1 LGALS1 LIG1 LIG3 LIG4 LIN54 LIN9 LMNA LMNB1 LMNB2 LONP1 LRIF1 LRPPRC LRWD1 LSG1 LSM4 LUC7L2 LUC7L3 LYAR MACROH2A1 MAFG MAK16 MAML1 MATR3 MAX MAZ MBD1 MBD2 MBD3 MBD4 MBNL1 MBTD1 MCCC1 MCCC2 MCM10 MCM2 MCM3 MCM3AP MCM4 MCM5 MCM6 MCM7 MDC1 MECP2 MED1 MED12 MED14 MED15 MED23 MED24 MED26 MED27 MED8 MEF2A MEF2C MEF2D MEIS1 MEIS2 MEPCE METTL3 MFAP1 MGA MIDEAS MIS18BP1 MKI67 MLH1 MLLT1 MLLT10 MLLT6 MMS22L MNAT1 MNT MOB3A MORC2 MORC3 MPG MPHOSPH10 MPHOSPH6 MPHOSPH8 MPND MRGBP MRTFB MSANTD2 MSH2 MSH3 MSH6 MSL1 MSL2 MSL3 MTA1 MTA2 MTCH2 MTDH MTF2 MTHFD1 MTHFD1L MTREX MUC19 MYB MYBBP1A MYBL2 MYH9 MYO10 MYO1G MYSM1 NABP2 NACA NACC1 NAP1L1 NAP1L4 NASP NAT10 NBN NCAPD3 NCAPG2 NCAPH NCBP1 NCBP2 NCOA1 NCOA2 NCOA3 NCOA5 NCOA6 NCOR1 NCOR2 NDUFA10 NELFA NELFCD NELFE NFATC1 NFIC NFIL3 NFIX NFRKB NGDN NIPBL NKRF NKTR NMNAT1 NNT NOC2L NOC3L NOC4L NOL10 NOL11 NOL12 NOL6 NOL8 NOL9 NOLC1 NOM1 NONO NOP14 NOP2 NOP56 NOP58 NOP9 NOSIP NPAT NPLOC4 NPM1 NPM3 NR2C1 NR2C2 NRBF2 NSD1 NSRP1 NSUN2 NUCKS1 NUCLEOLIN NUDT16L1 NUDT21 NUMA1 NUP107 NUP133 NUP153 NUP155 NUP160 NUP205 NUP210 NUP214 NUP50 NUP62 NUP88 NUP93 NUP98 NUSAP1 NVL NXF1 OGDH OGT ONECUT2 ORC1 ORC2 ORC3 OXNAD1 PABPN1 PAF1 PAK1IP1 PALB2 PALM2AKAP2 PAPOLA PAPOLG PARN PARP1 PAXIP1 PBRM1 PBX2 PBX3 PC PCBP1 PCBP2 PCCA PCCB PCF11 PCIF1 PCNP PDCD11 PDCD4 PDIA3 PDLIM1 PDS5A PDS5B PELP1 PES1 PHAX PHC2 PHC3 PHF10 PHF12 PHF14 PHF2 PHF20L1 PHF23 PHF3 PHF6 PHF8 PHIP PHRF1 PIAS1 PIAS2 PIAS4 PINX1 PLEC PLRG1 PML PMPCB PMS2 PNISR PNN POGK POGZ POLD1 POLD3 POLDIP3 POLE POLH POLK POLR1E POLR1G POLR2A POLR3C POM121 POM121C POP1 POU2F1 PPA2 PPAN PPHLN1 PPIL2 PPIL4 PPP1CA PPP1R10 PPP1R8 PPWD1 PQBP1 PRC1 PRCC PRDM15 PRDM2 PRDX3 PREB PRKDC PRP4K PRPF19 PRPF3 PRPF31 PRPF4 PRPF40A PRPF6 PRPF8 PRR12 PRR3 PRRC2A PRSS1 PRSS3 PSIP1 PSME3 PSPC1 PTBP1 PTPRZ1 PUF60 PUS1 PWP2 QKI QSER1 RAB10 RAD18 RAD21 RAD50 RAI1 RALY RAN RANBP2 RANBP3 RANGAP1 RAVER1 RB1 RBAK RBBP4 RBBP5 RBBP6 RBBP7 RBM10 RBM12B RBM14 RBM15 RBM15B RBM17 RBM19 RBM22 RBM25 RBM26 RBM27 RBM28 RBM33 RBM34 RBM39 RBM4 RBM41 RBM48 RBM5 RBM6 RBM7 RBMX RBMX2 RBPJ RCC1 RCC2 RCL1 RCOR1 RCOR3 RECQL5 RESF1 REV3L REXO4 RFC1 RFC4 RFX1 RFX5 RIF1 RING1 RLF RMI1 RNASEH2B RNF169 RNF2 RNF20 RNF40 RNGTT RNMT RNPC3 RNPS1 RP9 RPA1 RPAP3 RPL10 RPL11 RPL12 RPL13 RPL13A RPL14 RPL15 RPL17 RPL18 RPL18A RPL19 RPL21 RPL22 RPL23 RPL24 RPL27A RPL29 RPL3 RPL34 RPL38 RPL4 RPL5 RPL6 RPL7A RPL8 RPL9 RPN1 RPN2 RPP25 RPP30 RPP38 RPRD2 RPS10 RPS11 RPS12 RPS14 RPS15A RPS16 RPS2 RPS20 RPS21 RPS23 RPS25 RPS26 RPS27L RPS28 RPS3 RPS3A RPS4X RPS6 RPS7 RPS8 RPS9 RREB1 RRP1 RRP12 RRP15 RRP1B RRP7A RRP8 RRS1 RSBN1 RSBN1L RSF1 RSL1D1 RSRC2 RTF1 RTN4 RUNX1 RUNX2 RUVBL1 RUVBL2 SAFB SAFB2 SAGE1 SAMD1 SAP130 SAP30BP SARNP SART1 SART3 SATB1 SATB2 SBNO1 SCAF1 SCAF11 SCAF4 SCAF8 SCML2 SDAD1 SDHA SDHB SEC24C SENP1 SENP5 SENP6 SERBP1 SET SETD1B SETD2 SETX SF1 SF3A1 SF3A2 SF3A3 SF3B1 SF3B2 SF3B3 SF3B4 SFPQ SFSWAP SHPRH SIN3A SIN3B SIRT1 SIRT6 SKI SLC1A5 SLC25A24 SLC25A3 SLC25A5 SLC25A6 SLC27A5 SLC3A2 SLC4A1AP SLC75A1 SLTM SLU7 SLX4 SLX4IP SLX9 SMARCA2 SMARCA4 SMARCA5 SMARCAD1 SMARCAL1 SMARCB1 SMARCC1 SMARCC2 SMARCD1 SMARCD2 SMARCE1 SMC1A SMC2 SMC3 SMC4 SMC5 SMCHD1 SMNDC1 SNAPC4 SNRNP200 SNRNP40 SNRNP70 SNRPA1 SNRPB SNRPC SNRPD1 SNRPD2 SNRPD3 SNRPE SNW1 SON SP100 SP2 SPCS2 SPEN SPI1 SPTY2D1 SRBD1 SRCAP SREK1 SRFBP1 SRP14 SRP68 SRP9 SRRM1 SRRM2 SRRT SRSF10 SRSF11 SRSF2 SRSF3 SRSF4 SRSF5 SRSF6 SRSF7 SRSF9 SS18 SSB SSBP3 SSR4 SSRP1 STAG1 STAG2 STAT1 STAT3 STAU2 STRBP STT3A STT3B SUB1 SUCLG1 SUDS3 SUGP1 SUGP2 SUPT16H SUPT5H SUPT6H SUPT7L SURF4 SURF6 SUV39H1 SUZ12 SYF2 SYMPK SYNCRIP TADA3 TAF1 TAF15 TAF2 TAF3 TAF4 TAF4B TAF6 TAF7 TAF9 TAF9B TARDBP TASOR TASOR2 TBC1D8 TBL2 TBL3 TCERG1 TCF12 TCF20 TCF3 TCOF1 TCP1 TDP1 TECR TENT4B TET2 TEX10 TFAP4 TFDP1 TFIP11 THOC1 THOC2 THOC7 THRAP3 TIMM44 TLE1 TLK1 TMA16 TMED10 TMED9 TMEM33 TMPO TNRC18 TOE1 TONSL TOP1 TOP2A TOP2B TOP3A TOPBP1 TOR1AIP1 TOX4 TP53BP1 TPD52L2 TPR TPX2 TRAP1 TRERF1 TRIM22 TRIM24 TRIM25 TRIM28 TRIM33 TRIM56 TRIP12 TRMT1L TRMT6 TSHZ1 TSHZ3 TSPAN10 TSR1 TTC14 TTF1 TUBB TUFM TXN TXNL1 U2AF1 U2AF2 U2SURP UBA52 UBN1 UBN2 UBTF UHRF1 UHRF2 UIMC1 UNC93B1 UQCRC1 UQCRC2 URB1 URB2 USF1 USP10 USP15 USP22 USP3 USP36 USP39 USP48 USP7 UTP14A UTP18 UTP20 UTP25 UTP3 UTY UVSSA VAPA VCPIP1 VDAC2 VDAC3 VEZF1 VIM VIRMA VPS72 VRK1 VRK2 VRK3 WAC WAPL WBP11 WBP4 WDHD1 WDR18 WDR3 WDR33 WDR36 WDR43 WDR46 WDR70 WDR75 WDR76 WIZ WRN WRNIP1 WT1 WWOX XAB2 XPC XRCC1 XRCC5 XRCC6 XRN1 XRN2 YEATS2 YLPM1 YTHDC1 YY1 YY1AP1 ZBED4 ZBTB10 ZBTB14 ZBTB21 ZBTB26 ZBTB33 ZBTB34 ZBTB35 ZBTB4 ZBTB40 ZBTB44 ZBTB7A ZBTB9 ZC3H11A ZC3H13 ZC3H14 ZC3H18 ZC3H4 ZC3HAV1 ZC3HC1 ZCCHC17 ZCCHC8 ZEB2 ZFC3H1 ZFP62 ZFR ZFX ZHX1 ZHX2 ZHX3 ZKSCAN1 ZKSCAN4 ZMYM1 ZMYM2 ZMYM3 ZMYM4 ZMYM6 ZMYND8 ZNF121 ZNF136 ZNF143 ZNF146 ZNF148 ZNF174 ZNF184 ZNF2 ZNF207 ZNF217 ZNF24 ZNF280C ZNF280D ZNF281 ZNF292 ZNF317 ZNF318 ZNF326 ZNF346 ZNF362 ZNF384 ZNF451 ZNF512 ZNF512B ZNF516 ZNF518A ZNF532 ZNF557 ZNF592 ZNF609 ZNF618 ZNF629 ZNF638 ZNF644 ZNF646 ZNF652 ZNF668 ZNF680 ZNF687 ZNF780A ZNF787 ZNF800 ZNF823 ZNF830 ZNF845 ZNF865 ZRANB2 ZZZ3
